Gene lists read by software from the paper's tables and supplementary files (Rummagene). Names were converted to human gene symbols, whatever the organism studied; row order is not kept.

Genes (8): CDH1, CDKN1A, EIF4E, FGFR3, NAA40, PRMT5, RBL2, THOC1
Column: 41419_2019_1487_MOESM6_ESM.docx-1-Supplementary_Table_3_qRT-PCR_and_ChIP_primer_sequences
Caption: introduced between AgeI and EcoRI restriction sites in the lentiviral Tet-pLKO-puro vector (Addgene plasmid 2**1**)  Supplementary Tables

Paper: PMC6411749
